Source: Rummagene, which extracts columns of genes from supplementary tables. Genes are given as human symbols even where the study used another organism, and not in the table's order.

Genes (638): AACS, ABCE1, ACSL4, ACTA2, ACTB, ACTG1, ACTN1, ACTN4, ACTR10, ACTR1A, ACTR3, ACVR1, ADAM9, ADGRL3, ADORA2B, AFF1, AFTPH, AGPAT4, AHCYL1, AIG1, AKAP1, ALPK1, ANGEL2, ANKRD1, ANO6, ANXA1, ANXA5, ANXA7, ARC, ARF4, ARHGAP23, ARHGAP29, ARID5B, ARIH1, ARL10, ARL4D, ARL6IP5, ARPC2, ARPC4, ARPC5, ATF3, ATF7IP, ATP10A, ATP23, ATP6V0A1, ATP8B4, ATXN1, AURKA, B4GALT1, BABAM2, BACH1, BACH2, BAG2, BCAR1, BCL10, BCL2, BIRC6, BLTP3B, BOK, BRI3BP, BRWD1, BTG2, CALU, CAMK2G, CAMKK2, CAPN2, CAPZB, CAV1, CAVIN1, CAVIN2, CBL, CBX4, CCDC85B, CCN1, CCN2, CCNL2, CDC26, CDC42BPA, CDC42EP3, CDC42SE2, CDC7, CDK17, CDKN2C, CEP41, CEP95, CERS5, CERS6, CFL1, CFL2, CHCHD2, CHEK2, CHST11, CIRBP, CLDN12, CLTB, CLTC, CNN2, CNN3, CNOT3, CNST, COBLL1, COL12A1, COL5A1, COL5A2, COL6A2, COL8A1, COP1, CORO1C, CPNE2, CPT2, CREB1, CREBBP, CRIM1, CRK, CSNK1G2, CSRP1, CSTF3, CTDP1, CTNND1, CTPS1, CTPS2, CTTNBP2NL, CUX1, CYFIP1, DAPK3, DARS1, DCUN1D3, DDAH2, DDHD1, DENND2B, DENND4B, DESI1, DMWD, DMXL1, DNAJB4, DNM3, DOT1L, DSCAM, DSTN, DTNA, DTX1, DUSP1, DUSP5, DUSP6, DYNLT2B, DYRK1A, ECM1, EEF1B2, EFEMP2, EGFR, EGR3, EHBP1L1, EHD1, EHMT2, EIF2S2, EIF4A3, EIF4H, ELK4, ELL, ELL2, ELOC, ELOVL5, EML4, ENC1, EP400, EPHA1, ERC1, ERC2, EREG, ERI2, ERRFI1, ESYT2, ETF1, ETS2, EXD2, EXOC4, EXOC5, F2R, F3, FAF1, FAM3C, FAM53A, FARP2, FAS, FAT1, FAT4, FCHO2, FERMT2, FEZ1, FGD3, FHL2, FHL3, FKBP10, FLNA, FLNB, FLRT2, FLVCR1, FOSB, FOSL1, FOSL2, FOXF2, FOXP1, FRMD4A, FRMD6, FSCN1, FYN, GAB2, GADD45G, GALK1, GASK1B, GATAD2A, GBF1, GCNT2, GDAP2, GET1, GFOD1, GGA3, GHRL, GLIPR1, GLIPR2, GLRX, GMDS, GNPDA1, GPAM, GPR149, GPR153, GPR176, GPSM2, GRB14, GRB2, GRK5, GRK6, GRN, GSPT1, GTPBP1, GTPBP3, GUSB, H3-3B, HACD1, HDAC4, HES7, HIF1A, HIVEP3, HPS4, HSD17B12, HSD17B7, HTRA1, HYCC2, IER5, IGF1R, IGFBP7, ILK, INPP5A, IPO7, IRF2BP2, ITGA1, ITGA5, ITGAV, ITGB1, ITGB3, ITPR1, ITPRID2, ITPRIP, JRK, JUN, JUNB, KANK1, KCNK7, KCTD10, KCTD5, KHDRBS1, KIF5B, KLF13, KLF16, KLF6, KLF7, KLF9, KLHDC8A, KLHL28, KMT2C, KRR1, LASP1, LATS2, LBH, LEMD3, LEPROTL1, LIMA1, LIMK1, LIMS1, LMNA, LOX, LPAR4, LPP, LSM11, LY75, LYRM1, M6PR, MAFK, MAML2, MAN2A2, MAP2K3, MAP2K4, MAP3K11, MAP3K15, MAP3K8, MAP4K3, MAPK1, MAPK14, MAPKBP1, MAPRE1, MAST4, MAT2A, MBNL1, MEAF6, MED15, MED21, MGA, MICAL2, MID2, MINDY3, MMP9, MOB3A, MORC4, MPDU1, MRGPRF, MRPL51, MRPS17, MRPS7, MSN, MSRB3, MTHFD1, MTMR14, MXRA8, MYADM, MYBL1, MYBL2, MYH9, MYL12B, MYL9, MYO1C, MYO1E, NBN, NDUFS1, NEDD4L, NEDD9, NFIL3, NLGN2, NOCT, NPAS3, NPAS4, NPPB, NPSR1, NR4A1, NRBP1, NTAQ1, NUP155, OAT, OGDH, OGT, OPN1SW, OTUD4, OXCT1, OXSR1, PALLD, PALM2AKAP2, PARP8, PAWR, PCBP2, PCED1B, PCF11, PCGF5, PCNP, PDCD6IP, PDE4DIP, PDHA1, PDIA6, PDLIM5, PDLIM7, PDPK1, PELI1, PER1, PER2, PFKFB3, PHLDA1, PICALM, PIK3CB, PIP5K1A, PIP5K1C, PITPNA, PJA2, PKD1, PKP2, PLA2G4A, PLA2R1, PLAU, PLEKHB2, PLEKHG2, PLEKHO2, PLK3, PLPP1, PLRG1, PLS3, PNMA1, POGLUT3, PPARD, PPIB, PPM1H, PPP1R12A, PPP1R12C, PPP2R3A, PPP3CB, PRC1, PREPL, PRG4, PRIM2, PRKAA1, PRKAB2, PRKAG2, PRKD1, PRRX1, PRRX2, PTGER4, PTGS2, PTPN14, QPCTL, QSOX1, RAB11FIP2, RAB11FIP3, RAB21, RAB23, RAI14, RALY, RANBP2, RAP1B, RASA4, RASSF2, RBBP4, RBBP7, RBMS3, RDM1, RELB, RETREG3, REV3L, RFX7, RGL1, RHEB, RHOB, RHOBTB3, RLF, RLIM, RND3, RNF11, RNF19A, RNF216, RNF34, RNFT1, ROCK2, ROR1, ROR2, RPA1, RRBP1, RSU1, RTN4, RUNX2, RUSC2, S1PR3, SAMD4A, SAMD4B, SAP18, SCYL1, SCYL2, SDC2, SDC4, SEC24D, SEMA3A, SENP3, SEPHS1, SERP1, SERPINE1, SERTAD1, SERTAD2, SETBP1, SFXN3, SGCD, SGK1, SGMS1, SGTB, SH3BGRL, SH3GL1, SH3GL3, SHB, SIDT2, SINHCAF, SIRAL2, SLBP, SLC10A6, SLC10A7, SLC25A19, SLC2A1, SLC33A2, SLC3A1, SLC6A9, SLC7A1, SLCO3A1, SLMAP, SMAP2, SMG1, SMNDC1, SMURF2, SNAI2, SNX18, SNX33, SNX6, SORBS1, SOX6, SPECC1, SRC, SRF, SRFBP1, SRGAP2, ST7, STAMBPL1, STARD13, STAT3, STK38L, STK40, STX11, STXBP1, SUFU, SYDE2, SYN3, SYNGR2, SYNPO2, SYS1, TACC2, TAGLN, TATDN2, TCF20, TEAD1, TEC, TES, TFB2M, TGFB1I1, TGFBR3, TGOLN2, THBS1, TIFA, TIMP3, TJP2, TLE4, TLN1, TLNRD1, TM2D2, TM4SF1, TMED9, TMEM107, TMEM123, TMEM183A, TMEM47, TMPO, TMSB4X, TMTC3, TNC, TNK1, TNK2, TNRC18, TNS3, TOGARAM1, TPCN2, TPM1, TPM2, TPM4, TPST2, TRAF3IP2, TRAF5, TRAP1, TRERF1, TRIB1, TRIM16, TRIO, TSC22D2, TTC28, TTLL11, TTLL3, TUBA1C, TUBB, TXNRD1, UBALD1, UBC, UBE2Q2, UBE2W, UBE4A, UBFD1, UBR4, UGP2, UNC45A, USE1, USP2, USP24, USP32, USP37, USP4, UTRN, VASH2, VASP, VAV3, VCL, VGLL3, VIM, VPS33B, WDFY1, WDR1, WEE1, WIPF1, WWTR1, YAF2, YIPF1, YKT6, YWHAG, YWHAZ, ZBTB11, ZBTB20, ZC3H12A, ZC3HC1, ZDHHC14, ZEB2, ZFAND3, ZFAND5, ZFC3H1, ZFP36, ZFR, ZMAT1, ZNF568, ZSWIM4, ZSWIM6, ZSWIM7, ZYX, ZZZ3
Column: supp_gad.304501.117_Supplemental_Tables_S1-S7.xlsx-Table_S2-MRTF_stringent_target_gene_set_Esnault_et_al_2014
Caption: Supplemental Material

Genes (560): AACS, ABCE1, ACSL4, ACTA2, ACTB, ACTG1, ACTN1, ACTN4, ACTR10, ACVR1, ADAM9, ADGRL3, ADORA2B, AFF1, AFTPH, AGPAT4, AHCYL1, AIG1, AKAP1, ALPK1, ANGEL2, ANO6, ANXA1, ANXA7, ARC, ARF4, ARHGAP23, ARHGAP29, ARID5B, ARIH1, ARL10, ARL4D, ARL6IP5, ARPC2, ARPC4, ARPC5, ATF3, ATF7IP, ATP10A, ATP23, ATP6V0A1, ATP8B4, ATXN1, B4GALT1, BABAM2, BACH1, BACH2, BAG2, BCAR1, BCL10, BCL2, BIRC6, BLTP3B, BOK, BRI3BP, BRWD1, BTG2, CALU, CAMK2G, CAMKK2, CAPN2, CAPZB, CAVIN1, CAVIN2, CBL, CBX4, CCDC85B, CCNL2, CDC26, CDC42BPA, CDC42SE2, CDC7, CDK17, CDKN2C, CEP95, CERS5, CERS6, CFL1, CFL2, CHCHD2, CHEK2, CHST11, CIRBP, CLDN12, CLTB, CLTC, CNN2, CNN3, CNOT3, CNST, COBLL1, COL12A1, COL5A1, COL8A1, COP1, CORO1C, CPNE2, CRK, CSNK1G2, CTDP1, CTNND1, CTPS1, CTPS2, CUX1, CYFIP1, DAPK3, DARS1, DCUN1D3, DDAH2, DDHD1, DENND4B, DESI1, DMWD, DMXL1, DNAJB4, DNM3, DOT1L, DSCAM, DSTN, DTNA, DTX1, DUSP5, DYNLT2B, DYRK1A, ECM1, EEF1B2, EFEMP2, EGR3, EHBP1L1, EHMT2, EIF2S2, EIF4A3, EIF4H, ELK4, ELL, ELOC, ELOVL5, EML4, ENC1, EP400, EPHA1, ERC1, ERC2, EREG, ERI2, ESYT2, ETF1, ETS2, EXD2, EXOC4, EXOC5, FAF1, FAM3C, FAM53A, FARP2, FAS, FAT4, FCHO2, FERMT2, FEZ1, FGD3, FHL2, FHL3, FKBP10, FLNA, FLNB, FLRT2, FLVCR1, FOSB, FOSL1, FOXF2, FRMD4A, FYN, GAB2, GADD45G, GALK1, GASK1B, GATAD2A, GBF1, GCNT2, GDAP2, GET1, GFOD1, GGA3, GHRL, GLIPR1, GLIPR2, GLRX, GMDS, GNPDA1, GPAM, GPR149, GPR153, GPR176, GPSM2, GRB14, GRB2, GRK5, GRK6, GRN, GSPT1, GTPBP1, GTPBP3, GUSB, H3-3B, HDAC4, HES7, HIVEP3, HPS4, HSD17B12, HSD17B7, HTRA1, HYCC2, IER5, IGFBP7, ILK, INPP5A, IPO7, ITGA1, ITGA5, ITGAV, ITGB1, ITGB3, ITPR1, ITPRIP, JRK, JUNB, KANK1, KCNK7, KCTD5, KHDRBS1, KIF5B, KLF13, KLF16, KLF6, KLF9, KLHDC8A, KLHL28, KMT2C, LASP1, LATS2, LBH, LEMD3, LEPROTL1, LIMA1, LIMK1, LIMS1, LMNA, LOX, LPAR4, LPP, LSM11, LY75, LYRM1, M6PR, MAFK, MAML2, MAN2A2, MAP2K3, MAP2K4, MAP3K11, MAP3K15, MAP3K8, MAPK1, MAPK14, MAPKBP1, MAPRE1, MAST4, MAT2A, MBNL1, MEAF6, MED15, MED21, MGA, MID2, MINDY3, MMP9, MOB3A, MORC4, MPDU1, MRGPRF, MRPL51, MRPS17, MRPS7, MSN, MSRB3, MTHFD1, MTMR14, MXRA8, MYADM, MYBL1, MYBL2, MYH9, MYL12B, MYL9, MYO1C, MYO1E, NBN, NDUFS1, NFIL3, NLGN2, NOCT, NPAS3, NPAS4, NPPB, NPSR1, NR4A1, NRBP1, NTAQ1, NUP155, OAT, OGDH, OGT, OPN1SW, OTUD4, OXCT1, OXSR1, PALLD, PALM2AKAP2, PARP8, PCBP2, PCED1B, PCF11, PCGF5, PCNP, PDCD6IP, PDHA1, PDIA6, PDLIM5, PDLIM7, PDPK1, PER1, PER2, PFKFB3, PHLDA1, PICALM, PIK3CB, PIP5K1A, PIP5K1C, PITPNA, PJA2, PKD1, PKP2, PLA2G4A, PLA2R1, PLAU, PLEKHB2, PLEKHG2, PLK3, PLPP1, PLRG1, PLS3, PNMA1, POGLUT3, PPIB, PPM1H, PPP1R12A, PPP1R12C, PPP2R3A, PPP3CB, PRC1, PREPL, PRG4, PRKAA1, PRKAB2, PRKAG2, PRRX1, PRRX2, PTGER4, PTGS2, QPCTL, QSOX1, RAB11FIP2, RAB11FIP3, RAB21, RAB23, RAI14, RANBP2, RAP1B, RASA4, RASSF2, RBBP4, RBBP7, RBMS3, RDM1, RELB, RETREG3, REV3L, RGL1, RHEB, RLF, RLIM, RNF11, RNF19A, RNF216, RNF34, RNFT1, ROCK2, ROR1, ROR2, RPA1, RRBP1, RTN4, RUNX2, S1PR3, SAMD4A, SAMD4B, SAP18, SCYL1, SCYL2, SDC2, SDC4, SEC24D, SENP3, SEPHS1, SERTAD2, SETBP1, SFXN3, SGCD, SGK1, SGMS1, SGTB, SH3BGRL, SH3GL1, SH3GL3, SHB, SIDT2, SINHCAF, SIRAL2, SLBP, SLC10A6, SLC10A7, SLC25A19, SLC2A1, SLC33A2, SLC3A1, SLC6A9, SLC7A1, SLCO3A1, SLMAP, SMAP2, SMG1, SMNDC1, SMURF2, SNAI2, SNX33, SORBS1, SPECC1, SRC, SRF, SRFBP1, SRGAP2, ST7, STAMBPL1, STARD13, STAT3, STK38L, STK40, STX11, STXBP1, SUFU, SYDE2, SYN3, SYNGR2, SYNPO2, SYS1, TACC2, TAGLN, TATDN2, TCF20, TEAD1, TEC, TES, TFB2M, TGFB1I1, TGFBR3, TGOLN2, TIFA, TIMP3, TJP2, TLE4, TLNRD1, TM2D2, TM4SF1, TMED9, TMEM107, TMEM123, TMEM183A, TMEM47, TMPO, TMSB4X, TMTC3, TNC, TNK1, TNK2, TNRC18, TOGARAM1, TPCN2, TPM1, TPM2, TPM4, TPST2, TRAF3IP2, TRAF5, TRAP1, TRIM16, TTC28, TTLL3, TUBB, TXNRD1, UBALD1, UBC, UBE2Q2, UBE2W, UBE4A, UBFD1, UBR4, UGP2, UNC45A, USE1, USP2, USP24, USP32, USP37, USP4, UTRN, VASH2, VASP, VAV3, VCL, VGLL3, VIM, VPS33B, WDFY1, WDR1, WEE1, WIPF1, WWTR1, YAF2, YIPF1, YKT6, YWHAG, YWHAZ, ZBTB11, ZBTB20, ZC3H12A, ZC3HC1, ZDHHC14, ZFAND3, ZFAND5, ZFC3H1, ZFP36, ZFR, ZMAT1, ZNF568, ZSWIM4, ZSWIM6, ZSWIM7, ZYX, ZZZ3
Column: supp_gad.304501.117_Supplemental_Tables_S1-S7.xlsx-Table_S2-Potential_MRTF-only_targets
Caption: Supplemental Material

Genes (623): ABCA7, ABHD12, ABHD17C, ACHE, ACSL3, ADAM10, ADAMTS1, ADAMTS6, ADAMTS8, ADCY9, ADGRA2, ADM, ADRA1B, ADRB2, AFAP1, AFF3, AKAP10, ALG9, ALS2, ANKRA2, ANKRD12, ANKRD28, ANKRD33B, ANKS6, ANO7, ANTXR1, APIP, APPBP2, ARCN1, AREL1, ARHGAP17, ARL3, ASAP1, ASAP2, ASB5, ASH2L, ASL, ATF1, ATP13A3, ATP2A2, ATP5MG, ATP6V0E1, ATP6V1E1, ATXN10, AUH, B3GALT2, BANP, BCAT1, BCL6, BCL7A, BDKRB1, BDNF, BHLHE41, BMI1, BNC2, BPGM, BPHL, BRF2, BRIX1, BST1, CAB39L, CACNA1C, CALD1, CALM2, CAPS, CAPZA1, CARD16, CARD6, CASP4, CASS4, CAV2, CBR1, CBR4, CCAR2, CCDC102B, CCDC107, CCDC126, CCDC43, CCDC80, CCND1, CD44, CD9, CDC16, CDC50A, CDCA5, CDH11, CDH13, CDKN2B, CEMIP, CENPF, CENPL, CENPV, CEP152, CEP250, CEP57, CEP76, CFAP251, CHAMP1, CHD2, CHD6, CITED2, CLDN11, CLIP1, CLTA, CNNM2, COL6A1, COL6A3, COLGALT2, COMMD8, COMMD9, COPG2, COPS2, COPS5, COPZ1, COQ2, CORO2A, COTL1, COX7A2, CPEB2, CREB5, CSNK1A1, CSPP1, CTIF, CXCL12, CYB5B, CYP20A1, DAB2, DARS2, DCAF4, DCN, DDAH1, DDR1, DDX21, DENND5A, DENND5B, DHCR24, DHX34, DIO2, DKK1, DKK3, DLG1, DNAJB6, DNAJC15, DPH1, DPH3, DSEL, DTWD1, DTYMK, DYNLRB1, E2F2, ECE1, ECHDC2, EDEM2, EDN1, EDNRA, EFHC1, EI24, EIF1, EIF4EBP1, EIF6, ELOVL2, ENO1, EPB41L2, EPG5, EPHA2, EPHX4, ERBIN, ETNK2, ETV1, EVC, EVC2, EXT1, F10, F2RL1, F2RL2, FADD, FAM114A1, FAM50B, FAM89A, FARP1, FBN1, FBXO15, FBXO42, FGF5, FGF9, FGFR1, FGGY, FIBIN, FJX1, FLOT1, FLT1, FMNL1, FN1, FOXL1, FRY, FST, FUT5, FZD2, FZD7, GALNT15, GALNT2, GALNT6, GANAB, GAPDH, GAS6, GDF5, GFRA1, GINS1, GIT2, GJD3, GLMN, GLOD4, GNAI1, GNG11, GP5, GPAT4, GPATCH8, GPX4, GTPBP4, GTPBP8, GXYLT2, H1-2, H3C10, HCFC1R1, HEBP1, HEPACAM, HFE, HHAT, HIPK3, HIVEP1, HOXB2, HOXB3, HOXB5, HOXB8, HOXC8, HPS1, HUS1, HYI, IFT46, IFT81, IGF2BP2, IGFBP3, IGFBP4, IGFBP5, IL12A, IL32, INHBA, INPP5J, INTS4, IPO9, IRS1, JADE1, JADE2, JAG1, JARID2, JAZF1, KAT6B, KCNE4, KCNJ2, KCNK2, KCNK6, KCNMA1, KIAA1755, KIFBP, KLHL5, KMT5B, L3MBTL2, LACTB, LAYN, LCMT1, LDLRAD3, LETMD1, LIF, LIFR, LIMD1, LIMK2, LIN54, LMO7, LRIG1, LRIG3, LRRC17, LRRFIP1, LSS, LTBP1, LTBP2, MAGI1, MAP3K1, MAP3K14, MBP, MCFD2, MCU, MDC1, ME3, MEAK7, MED13L, MED30, MEIS1, MEIS3, MELTF, METTL21A, MEX3B, MFHAS1, MICU1, MIEF1, MINDY2, MITF, MLLT1, MLLT10, MLPH, MORC2, MPDZ, MR1, MRPL33, MRTFA, MSC, MSL2, MTCL1, MTMR10, MYC, MYO10, MYSM1, NABP1, NAPA, NAV1, NBAS, NBPF1, NCK1, NCKAP5, NCOR1, NDST1, NDUFS4, NECAP2, NECTIN3, NEDD4, NEGR1, NEK9, NEURL1B, NEXN, NFKBIA, NGF, NID2, NIPAL3, NMT2, NNMT, NPC2, NR3C1, NRDC, NREP, NRIP3, NRP2, NSF, NT5C2, NTF3, NTN4, NUAK2, NUDT17, NUP214, NUP50, NUP88, NXF1, NXN, OAZ2, OLR1, OPA1, OR2F2, OR51B5, OSR1, P3H2, PAFAH1B2, PAMR1, PCCB, PCID2, PCYOX1L, PDCD1LG2, PDE5A, PDHX, PDP1, PDS5B, PEDS1-UBE2V1, PGRMC2, PHC2, PIGF, PIGK, PIGO, PIK3C2A, PIK3C3, PIK3CA, PIK3IP1, PLEKHA6, PLEKHF2, PLOD3, PLPBP, PLXND1, PMS2, PNPLA6, PNPT1, POC1B, PODN, POGZ, POLR3C, PPARG, PPP1CB, PPP1R13L, PPP1R18, PPP2R1B, PPP3CC, PPP4R2, PRAG1, PRCP, PRICKLE1, PRPF8, PRRC2B, PRSS27, PSD, PSD3, PSMG1, PSORS1C1, PTGER2, PTGR1, PTPN1, PTPN2, PTPN9, PTPRJ, PTX3, RAB11FIP1, RAB14, RAC1, RAD18, RANBP17, RANBP3, RAPGEF6, RARRES1, RASA2, RASGRP3, RB1CC1, RBBP5, RBM22, RBPJ, RBPMS, RCAN3, RFESD, RFLNB, RFTN1, RFX2, RHOC, RIBC2, RILP, ROBO3, ROPN1L, RPAP3, RPL27A, RPL3, RPL37, RPP30, RPP40, RRAS2, RSRC2, RUNX1, RXFP1, SAMD4A, SAR1A, SASH1, SBF2, SCHIP1, SCLT1, SEC61G, SECISBP2L, SEH1L, SEMA4G, SERPINF1, SFRP1, SGIP1, SH3BP4, SHROOM1, SHROOM3, SIAE, SIK1, SIK3, SIRT5, SKIL, SLC11A2, SLC12A8, SLC20A2, SLC25A17, SLC36A4, SLC38A1, SLC41A1, SLC7A14, SLC7A2, SLFN12, SMAD3, SMAD6, SMAGP, SMARCAL1, SMTN, SMYD4, SNRPF, SNX27, SNX4, SOCS2, SOCS5, SOX4, SOX5, SPAG8, SPATA4, SPDYA, SPIN1, SPINT2, SRRM1, SRSF1, ST13, ST7L, STAG1, STC1, STK24, STK32B, STOM, STX5, STX6, SVIL, SWAP70, SYNPO, SYT15, TAF5L, TAF6L, TATDN1, TBC1D10A, TBC1D7, TBL1XR1, TBX2, TBX3, TCF4, TCF7L2, TDP1, TENT5C, TERF2, TFPI2, TG, TGFB2, TGFBI, TGFBR2, THAP1, THAP7, THOC5, TIMM17A, TIMM22, TLE1, TMCC1, TMCC2, TMCO1, TMEM106C, TMEM179B, TMEM218, TMEM222, TMEM223, TMEM25, TMEM60, TNFSF4, TNIK, TOP2A, TOR1AIP1, TPST1, TRA2B, TRAM2, TRIM14, TRIM56, TSC22D1, TSEN15, TSEN2, TTBK2, TTC36, TTC7A, TUBA1B, TUBB, TUBB2B, TXNL1, U2AF1, UACA, UBAP2, UBASH3B, UBE2E2, UBE2J2, UBLCP1, UBR2, UCK2, UPF3A, USP10, USP31, USP33, USP42, USP44, USP46, USP47, USP53, VDR, VEZF1, VPS53, WDR74, WDR81, WDTC1, WNT5A, WSB1, XTBD1, YDJC, YIF1B, ZBED11, ZBTB17, ZBTB21, ZCCHC8, ZCRB1, ZDHHC17, ZNF148, ZNF292, ZNF3, ZNF385A, ZNF438, ZNF521, ZNF575, ZNF608, ZNF703, ZNF839, ZRANB1, ZSCAN20
Column: supp_gad.304501.117_Supplemental_Tables_S1-S7.xlsx-Table_S2-YAP-only_targets
Caption: Supplemental Material

Genes (10): ANKRD1, CCN1, CCN2, CDC42EP3, COL6A2, CSRP1, FRMD6, NEDD9, RALY, THBS1
Column: supp_gad.304501.117_Supplemental_Tables_S1-S7.xlsx-Table_S4-Genes_overexpressed_in_CAFs_Calvo_et_al_2013_that_are_potential_targets_for_both_MRTF-SRF_and_YAP-TEAD_in_IMR90_shared
Caption: Supplemental Material

Genes (26): ADAMTS6, ANKRD1, CASS4, CAV1, CCN2, CCND1, CD44, DDAH1, EPHA2, F2RL1, FARP1, FGF5, H3C10, JADE1, MICAL2, NECTIN3, NGF, NMT2, NTN4, NUAK2, PRSS27, RRAS2, SMTN, SNRPF, TLN1, TUBB2B
Column: supp_gad.304501.117_Supplemental_Tables_S1-S7.xlsx-Table_S6-Genes_overexpressed_in_myCAF_compared_to_quiescent_PSC_and_iCAF_Ohlund_et_al_2017_that_are_potential_targets_of_YAP
Caption: Supplemental Material

Genes (32): ACTA2, ACTB, ACTG1, ACTN1, BOK, CAPN2, CFL1, DUSP5, EGR3, EPHA1, ERC2, FEZ1, FGD3, FHL3, FLNA, FLNB, GADD45G, GASK1B, GLIPR2, KLHDC8A, LMNA, MSN, MYADM, MYH9, NPPB, PDLIM7, PIK3CB, PKP2, TAGLN, TES, TMSB4X, VIM
Column: supp_gad.304501.117_Supplemental_Tables_S1-S7.xlsx-Table_S6-Genes_overexpressed_in_myCAF_compared_to_quiescent_PSC_and_iCAF_Ohlund_et_al_2017_that_are_MRTF-SRF-only_targets
Caption: Supplemental Material

Genes (5): ANKRD1, CAV1, CCN2, MICAL2, TLN1
Column: supp_gad.304501.117_Supplemental_Tables_S1-S7.xlsx-Table_S6-Genes_overexpressed_in_myCAF_compared_to_quiescent_PSC_and_iCAF_Ohlund_et_al_2017_that_are_shared_MRTF-SRF_YAP-TEAD_targets
Caption: Supplemental Material

Genes (21): ADAMTS6, CASS4, CCND1, CD44, DDAH1, EPHA2, F2RL1, FARP1, FGF5, H3C10, JADE1, NECTIN3, NGF, NMT2, NTN4, NUAK2, PRSS27, RRAS2, SMTN, SNRPF, TUBB2B
Column: supp_gad.304501.117_Supplemental_Tables_S1-S7.xlsx-Table_S6-Genes_overexpressed_in_myCAF_compared_to_quiescent_PSC_and_iCAF_Ohlund_et_al_2017_that_are_YAP-TEAD-only_targets
Caption: Supplemental Material

Paper: PMC5795783
